Paper: PMC5402282
Gene lists read by software from the paper's tables and supplementary files (Rummagene). Names were converted to human gene symbols, whatever the organism studied; row order is not kept.

Column: srep46717.nxml--Gene_Symbol
Caption: groups at P < 0.10, in agreement with the findings of the iTRAQ analysis (**Table 3**)  Confirmation of DEPs detected in iTRAQ analysis using PRM analysisUQCRC1ACAT1ACADMPECIMYL3NNTACAA2TTNHADHPRDX4MYL1LDB3
Genes (12): ACAA2, ACADM, ACAT1, ECI2, HADH, LDB3, MYL1, MYL3, NNT, PRDX4, TTN, UQCRC1
